Paper: PMC13542072
Source: Rummagene, which extracts columns of genes from supplementary tables. Genes are given as human symbols even where the study used another organism, and not in the table's order.

Column: 41598_2026_57909_MOESM1_ESM.xlsx-Candidate_genes-Gene_Name
Genes (15): SLC22A9 BCL2 MRFAP1 MSI2 YWHAZ DNASE1 HMGN2 SLAMF1 AZI2 SPRR3 UGP2 TGIF1 IRF3 ASF1A ARID4A
